Source: Rummagene, which extracts columns of genes from supplementary tables. Genes are given as human symbols even where the study used another organism, and not in the table's order.

Genes (176): AARS1, ABO, ACADM, ACTB, ACTG1, ADGRB2, ADSL, ALDH9A1, ANKRD55, AP4M1, ARHGAP15, ARL6IP5, ARPC5, ASPN, ATP8B3, BCL9, BTN3A2, CAB39, CALCRL, CAP1, CAPN11, CAT, CAVIN3, CCL27, CD1C, CD2, CD27, CD3E, CD7, CDC20, CFD, CISH, COL5A3, CORO1A, CSF1R, CTDSP2, CX3CR1, CYP4B1, DACH1, DENND2D, DEXI, DPYSL2, DRC11, DSC1, DYNLL1, EIF3L, EPHA1, EPO, EPRS1, ERAP2, ESYT1, ETS1, FBLN5, FCMR, FGF7, FLOT2, FOLR3, GATM, GCNT1, GDPD3, GIMAP4, GIMAP5, GIMAP6, GNAI1, GNB3, GPR25, GRK2, GSTT1, HDAC1, HES2, HKDC1, HLA-DQB1, HLA-DRB1, HMGN4, HNRNPA0, HOXA4, HRH2, ICAM2, IFNAR1, IKZF1, IL6R, IL7R, IMPA2, INAVA, JCHAIN, KIF24, KYAT1, LDHB, LDLRAP1, LPXN, LRRN3, M6PR, MAN1C1, MANSC1, MAP2, METTL13, METTL3, MNDA, MPPED2, MRPS31, MS4A6A, MSRB1, MST1R, MYCN, MYL12A, NBEA, NDN, NIF3L1, NIPAL3, NLRP2, NOSIP, NOTCH3, NREP, OR6A2, OSBPL10, OXR1, PADI4, PARP1, PCMT1, PDCD6, PDZK1IP1, PNPLA4, POGLUT1, PON3, POU4F3, PPP1R2C, PPT1, PRL, PRPSAP1, PSPH, PTGDR2, PTK7, RAB5B, RAB7A, RAC2, RALA, RBL2, REEP5, RETN, RNASE6, RNASEL, RPA1, RPA2, RPS4Y1, SAE1, SDHAF3, SELL, SFRP1, SH3BP4, SIX3, SLC35A5, SLC46A3, SLC52A1, SMCO4, SNCG, SOCS2, ST6GAL1, STON1, SYDE1, TECPR2, THEM6, TLR7, TMED10, TMEM204, TMEM63A, TNFSF10, TNS3, TRAF3IP3, TRAPPC12, VIPR1, VWF, WWTR1, ZFP2, ZNF215, ZNF248, ZNF573
Column: 12920_2018_443_MOESM3_ESM.xlsx-LC_table1-Unnamed_1
Caption: 2a and Additional file 2. The list of DEGs is provided in Additional file **3**  Table S1A. All the significantly down-regulated genes in the LC group. B. All the significantly up-regulated genes in the LC group. C. All the significantly down-regulated genes in the LH group. D. All the significantly up-regulated genes in the LH group. E. All the significantly down-regulated genes in the LA group. F. All the significantly up-regulated genes in the LA group. G. All the significantly down-regulated genes in the HC group. H. All the significantly up-regulated genes in the HC group. (XLSX 248 kb)

Genes (353): ABCA1, ACSL1, ACSM1, ADGRG1, ADH1A, ADM, ADNP2, ADRB1, AKR1C3, ALPL, AMHR2, ANGPTL7, ANO1, ANPEP, APOBEC3A, APOD, AQP8, ATF3, ATG2A, AVP, AVPI1, AZU1, B3GAT1, BCL3, BCL6, BEX1, BHLHE40, BMP15, BNC2, BOK, BST1, BTG3, C1orf21, CCDC59, CCL2, CCL5, CCL7, CD14, CD300C, CD83, CD8A, CDC42EP4, CDKN1A, CDKN2D, CEBPB, CEMIP2, CENPN, CES3, CHD1, CHMP1B, CHST8, CLCF1, CLEC7A, COL1A1, COQ10B, CP, CSNK1D, CST3, CST7, CSTA, CTSG, CUEDC1, CWF19L1, CXCL10, CXCL2, CXCL6, CXCL8, CYP1B1, CYP2F1, CYRIA, DCTN6, DDIT3, DDIT4, DDN, DDX21, DDX24, DDX3Y, DENND3, DKK4, DNAJB1, DNAJB9, DPYSL3, DUSP10, DUSP2, DUSP4, DUSP5, DUSP8, DYNLT1, EFHD2, ELANE, EMD, EMID1, ENC1, FAM53C, FCER2, FCGR1A, FCN1, FEM1C, FGFBP1, FKBP11, FOXC1, FOXD1, FPR1, FSCN1, FURIN, FUT3, G0S2, GAB2, GABARAPL1, GABPA, GADD45A, GALR2, GDF5, GFPT2, GNA15, GNLY, GOLM1, GPR15, GPX3, GRPEL1, GSPT1, GTSE1, GUCA2B, GZMB, GZMH, HBB, HBD, HBEGF, HERC5, HES1, HIF1A, HK3, HLA-DPB1, HLA-DQA1, HLA-DRA, HLA-DRB1, HLA-DRB4, HMOX1, HOXC5, HPSE2, HSPA12A, ID2, IDI1, IER5, IFI27, IFI30, IFI44, IFITM3, IFNA5, IFNB1, IFNG, IFNGR1, IGSF6, IL12A, IL13, IL18RAP, IL1A, IL1B, IL1RN, IL21, IL26, IL6, INSIG1, IRAK3, IRF1, IRGQ, ISG15, IST1, ITGAX, JOSD1, JUNB, JUND, KCNH4, KDM5D, KIF13A, KRT15, KRT6A, KYNU, LDLR, LGALS1, LIFR, LILRA3, LILRB1, LMNA, LRAT, LRRC32, LYN, MAFB, MAIP1, MAP3K8, MAPK8IP1, MARCKS, MEF2D, MLXIPL, MMP9, MT1G, MT1H, MT2A, MXD1, MYLK3, NACC2, NAMPT, NAT8, NECAP1, NFIL3, NFKBIE, NINJ1, NKG7, NLGN4Y, NLRP3, NME8, NOCT, NOD2, NPTX2, NR1H2, NR2F1, NR2F2, NR4A2, NXT1, OASL, OLR1, OR2B6, OR2J3, OSER1, OSM, PDGFRB, PDK4, PELI1, PER1, PFKFB3, PGAM2, PGBD5, PGC, PHLDA1, PIGA, PJA2, PLA1A, PLA2G7, PLAT, PLAUR, PLEK, PLEKHS1, PLIN2, PMAIP1, PNLIP, PNMT, POMP, PPFIA2, PPP1R15A, PPP1R16B, PRC1, PRG2, PROM1, PRSS23, PTGS2, PTS, PVALB, RAB3IL1, RAP1GAP, RBM38, RCAN2, RELB, RGCC, RGS1, RGS13, RHOB, RIPK2, RLBP1, RNF10, RNF19A, RUBCNL, S100A6, S100A8, S1PR5, SAG, SAMD4A, SAMSN1, SAT1, SATB2, SC5D, SCO2, SDC4, SEMA6B, SERPINB2, SERTAD3, SETBP1, SGK1, SH3TC1, SIK1, SLC11A1, SLC15A3, SLC22A4, SLC2A2, SLC2A3, SLC30A1, SLC31A2, SLC35G2, SLC6A4, SLC7A5, SLCO4A1, SLIT1, SMAD7, SNIP1, SNRPA1, SOD2, SPAG4, SPDEF, SPI1, SQSTM1, SRGN, ST8SIA2, STAB1, STC2, STX11, SYNGR3, TCP11, TEK, TENT5C, TFDP3, TFRC, TGFBR3, THBS1, THBS4, TIPARP, TMEM40, TMEM51, TMEM74B, TMSB4Y, TNFAIP2, TNFAIP3, TNFRSF21, TNFRSF9, TNFSF9, TNS4, TRIB1, TRIM36, TRMT9B, TRPC3, TYMP, TYROBP, UBR2, USP3, USP9Y, VCAM1, VPS37B, YAP1, YBX3, ZBTB43, ZC3H12A, ZEB2, ZFP36, ZFY, ZHX2
Column: 12920_2018_443_MOESM3_ESM.xlsx-LC_table2-Unnamed_1

Genes (747): ABCA1, ABCF1, ACAP1, ACP1, ACSL1, ACTA2, ACTB, ACTG1, ACTR2, ACTR3, ACVR1, ADA2, ADAP1, ADAP2, ADAR, ADGRE2, ADGRG1, ADM, ADTRP, AIF1, ALDH1A1, ALDH2, ALDOA, ALPP, ANPEP, ANXA1, ANXA2, ANXA5, AP1S2, AP2S1, AP3B1, APBB1IP, APOBEC3A, APOBEC3G, AQP9, ARF5, ARHGDIB, ARHGEF18, ARID5B, ARPC1B, ARPC3, ARPC4, ARPC5, ASCL2, ASPM, ATF3, ATOX1, ATP13A1, ATP5F1B, ATP5F1C, ATP5F1E, ATP5PD, ATP6V0D1, ATP6V0E1, ATP6V1B2, BANF1, BASP1, BHLHE40, BLOC1S1, BLVRA, BST2, BTN3A2, C1QB, C5AR1, CALM2, CALM3, CAMK1, CAP1, CAPZA2, CARD9, CASP1, CCL2, CCL20, CCL5, CCNA2, CCNB2, CCND3, CCNK, CCR1, CD14, CD163, CD1D, CD27, CD300A, CD36, CD37, CD38, CD3D, CD52, CD55, CD68, CD74, CD79B, CD83, CD86, CD8A, CD93, CDA, CDC20, CDC45, CDK6, CDKN1A, CEBPA, CEBPB, CEBPD, CENPN, CERS6, CFAP20, CFD, CFP, CHD1, CHMP1B, CHMP5, CHST15, CISD1, CKAP4, CKS1B, CKS2, CLCN7, CLDND1, CLEC4A, CLEC7A, CLIC1, CLINT1, CMC2, CMTM6, CNDP2, COMMD10, COMMD9, CORO1A, CORO7, COX17, COX5A, COX5B, COX6B1, COX7A2, COX8A, COXFA4, CPVL, CREG1, CSF1R, CSF3R, CSK, CST3, CST7, CSTB, CTSC, CTSD, CTSH, CTSL, CTSS, CX3CR1, CXCL10, CXCL2, CXCL8, CYBA, CYBB, CYBC1, DAD1, DAZAP2, DBI, DCTN5, DCTPP1, DDIT3, DDX21, DDX60, DECR1, DENND2D, DERA, DGLUCY, DHX58, DNAJA1, DNASE2, DOCK10, DPYSL2, DRAP1, DUSP1, DUSP3, DUSP6, DYNLL1, DYSF, E2F2, ECHDC2, EFHD2, EGR1, EGR2, EIF1AY, EIF2AK2, EIF4A1, EIF5A, ELF1, EMC7, EMILIN2, EMP1, EMP3, ENO1, EPN1, ERAP2, ETFA, ETS1, ETV3, EVL, EZR, F5, FBP1, FCER1A, FCER1G, FCGRT, FCN1, FES, FFAR2, FGD2, FGL2, FGR, FKBP1A, FLOT2, FOLR3, FOS, FOSB, FPR1, FTH1, FTL, FUCA1, FUT4, G0S2, GABARAPL1, GALK1, GBP1, GBP2, GCA, GCH1, GIMAP4, GINS2, GLIPR1, GLRX, GNA13, GNA15, GNAI2, GNG10, GNLY, GNS, GP1BB, GPX1, GRINA, GRN, GSPT1, GSTK1, GSTO1, GSTP1, GTPBP4, GZMA, GZMB, GZMH, GZMK, H1-0, H2AC18, H2AZ1, HBEGF, HCK, HCLS1, HEBP2, HERC5, HERC6, HERPUD1, HEXB, HIGD1A, HK3, HLA-A, HLA-B, HLA-DMA, HLA-DMB, HLA-DPA1, HLA-DQA1, HLA-DQB1, HLA-DRA, HLA-DRB1, HLA-DRB4, HLA-F, HMGN1, HNRNPA2B1, HNRNPL, HNRNPR, HSBP1, HSD17B7, HSPA1A, HSPA6, HTATIP2, ICAM2, ICOS, ID2, IDH2, IER3, IFI16, IFI27, IFI30, IFI35, IFI44, IFI44L, IFI6, IFIH1, IFIT1, IFIT2, IFIT3, IFITM1, IFITM2, IFITM3, IFNG, IFNGR2, IGFBP7, IGFLR1, IGLL1, IGSF6, IKZF1, IL1B, IL1RN, IL27RA, IL32, ILF2, IMP4, INSIG1, IRAK3, IRF7, IRF8, IRF9, ISG15, ISG20, ITGA4, ITGAM, ITGB2, ITGB7, JAK1, JAK2, JCHAIN, JMJD1C, JTB, JUN, JUND, JUP, KANSL2, KCNMB1, KLF10, KLF4, KLF6, KYNU, LAG3, LAMP3, LAMTOR3, LAP3, LASP1, LCP1, LDHA, LDLR, LEF1, LGALS1, LGALS2, LGALS3, LGALS3BP, LGALS9, LILRA2, LILRA3, LILRA5, LILRB2, LIME1, LIPA, LMO2, LRRFIP1, LSM1, LSM3, LST1, LTB, LY6E, LY86, LY96, LYL1, LYN, LYZ, M6PR, MAFB, MAGT1, MAL, MAP3K7CL, MAP3K8, MAPK6, MAPKAPK3, MAPRE1, MARCKS, MARCO, MBD4, MCL1, MCM3, MCM4, MCM6, MCOLN1, MCUB, MDH1, MDH2, METTL3, MFSD1, MGST2, MMADHC, MNDA, MR1, MS4A6A, MSN, MSRB1, MSRB2, MT1F, MT1X, MT2A, MTCH1, MX1, MX2, MXD1, MYB, MYCBP2, MYD88, MYL12A, MYL6, MYL6B, MYOF, NACC2, NADSYN1, NAGK, NAMPT, NCF2, NDUFA1, NDUFA3, NDUFAB1, NDUFB2, NDUFB3, NDUFB5, NDUFB8, NEDD8, NEU1, NFE2, NFE2L2, NFKB1, NFKBIA, NINJ1, NIP7, NKG7, NLRP3, NMI, NOD2, NOP10, NOSIP, NPC2, NPDC1, NPL, NR4A2, NRDC, NUCB1, NUP93, NUSAP1, NXT1, OAS1, OAS2, OAS3, OASL, OAZ1, OGT, OLR1, OSM, OSTF1, OTOF, PAICS, PARP1, PARP12, PCLAF, PCMT1, PDCD6, PDE4D, PDHB, PEA15, PECAM1, PELI1, PEPD, PFKFB3, PFN1, PGAM1, PGAP6, PGD, PGGHG, PGK1, PHACTR2, PHF11, PHLDA1, PILRA, PIM1, PIM2, PITPNM1, PLA2G7, PLAAT3, PLAAT4, PLAC8, PLAUR, PLBD1, PLCG2, PLEK, PLIN3, PLOD1, PLSCR1, PLSCR3, PNP, PNPO, POLG, PPA1, PPP1CA, PPP1CC, PPP1R11, PPP1R15A, PPT1, PRCP, PRDX1, PRDX3, PRDX4, PRF1, PRKCB, PRKCD, PRRC2C, PSAP, PSMA4, PSMA5, PSMA6, PSMB10, PSMB2, PSMB3, PSMB8, PSMB9, PSMC2, PSMC4, PSME1, PSME2, PSMG2, PTGDS, PTGER2, PTGS2, PTTG1, PVRIG, PYCARD, QDPR, RAB31, RAB32, RAB5IF, RAB7A, RAB8A, RABEP1, RABGAP1L, RAC2, RAD23B, RALB, RBL2, RBX1, REC8, RETN, REXO2, RGCC, RGS1, RGS19, RGS2, RHOA, RHOG, RHOQ, RIN2, RIPK2, RIPOR2, RNASE2, RNASE6, RNASET2, RPA3, RPL12, RPLP0, RPS21, RPS26, RPS4Y1, RRAS, RRM1, RRP12, RSAD2, RXRA, S100A10, S100A11, S100A12, S100A4, S100A8, S100A9, S100P, S1PR4, SAC3D1, SAE1, SAMD4A, SAMD9, SASH3, SAT1, SCARB2, SCO2, SCPEP1, SDCBP, SEC61G, SELENOF, SELL, SEMA4A, SERF2, SERPINA1, SERPINB1, SGK1, SH2B3, SH3GLB1, SHTN1, SIDT2, SIRAL2, SLC15A3, SLC16A3, SLC25A5, SLC27A3, SLC2A6, SLC31A2, SLC35A5, SLC66A3, SLC7A5, SLC7A7, SLIRP, SMCO4, SNRNP25, SNRPA1, SNRPG, SNX10, SOCS2, SOD2, SP110, SPATS2L, SPG11, SPI1, SRF, SRGN, SRP14, STAMBPL1, STAT1, STAT2, STK17B, STK38, STX11, STXBP2, SUMO3, SUN2, SYK, SYNCRIP, TALDO1, TAP1, TAPBP, TBCA, TBXAS1, TDRD7, TENT5A, TESC, TFDP1, TFRC, TGFBI, THBS1, TICAM1, TIGAR, TIMM10, TIMP1, TIPARP, TK1, TLE5, TLR5, TM9SF2, TMBIM4, TMCO1, TMED10, TMED3, TMED5, TMEM123, TMEM183A, TMEM243, TMEM258, TMEM51, TMEM9B, TMSB10, TMX1, TNF, TNFAIP2, TNFRSF1B, TNFRSF4, TNFSF10, TNS3, TOP2A, TOR1AIP1, TPI1, TPM3, TPP1, TPR, TRAK2, TRIB1, TRIB2, TRIM22, TRIM25, TSPO, TUBA1A, TUBA1B, TUBA1C, TUBB, TXN, TYMP, TYMS, TYROBP, UBA7, UBB, UBE2L6, UCHL3, UCP2, UNC93B1, UQCRC1, UQCRFS1, UQCRQ, USP18, USP3, USP49, VAMP3, VAMP5, VAMP8, VCAN, VDAC1, VIM, VPS37C, WARS1, WAS, WASHC3, WBP2, WDR18, XAF1, YBX1, YBX3, YWHAB, YWHAH, YWHAQ, YWHAZ, ZBP1, ZBTB43, ZCCHC8, ZEB2, ZFHX3, ZFP36, ZMIZ1, ZNF207, ZNF467
Column: 12920_2018_443_MOESM3_ESM.xlsx-LH_table1-Unnamed_1

Genes (675): ABCA1, ACAP1, ACSL1, ACTN1, ADA, ADAP1, ADGRG1, ADM, ADRB2, AGO2, ALDH2, ALDOC, ALPP, ANXA1, AOAH, APBA3, AQP9, ARHGAP4, ARHGAP45, ARHGDIA, ARHGEF2, ARHGEF3, ARHGEF6, ARIH2, ARL6IP5, ARPC5, ASGR1, ATG16L1, ATG2A, ATP6AP1, ATP6V0E2, ATP6V1F, ATXN2, AUTS2, AVPI1, B4GALT1, B4GALT5, BAG3, BASP1, BATF, BCL11B, BCL3, BHLHE40, BICRAL, BIN1, BIRC3, BLZF1, BMI1, BMS1, BRD2, BSCL2, BTAF1, BTG1, BTG2, BTN3A2, C19orf53, C5AR1, CA5B, CAB39, CALM1, CAMK2N1, CAMLG, CBX7, CCDC92, CCL20, CCL5, CCND2, CCR7, CD14, CD1C, CD1D, CD2, CD247, CD27, CD3E, CD3G, CD40LG, CD48, CD5, CD6, CD63, CD69, CD7, CD83, CD93, CD96, CD99, CDC16, CDKN1A, CDKN1B, CEBPB, CEBPD, CEBPZ, CERK, CFAP20, CFAP410, CFD, CFLAR, CHD1, CHD8, CHMP1B, CHRNA5, CITED2, CMKLR2, CMPK1, COX4I1, CPSF1, CPVL, CREB1, CRIP1, CRIP2, CSF2RA, CSF3R, CSNK1G2, CST3, CST7, CXCL2, CXCL8, CXCR4, CXXC1, CYP1B1, CYP27A1, CYTH4, DDIT3, DDIT4, DDX17, DDX51, DEF6, DENND1C, DENND2D, DENND3, DENND4C, DENR, DHRS3, DMC1, DNAJA1, DNAJB1, DNAJB9, DPEP2, DPH5, DPYSL4, DUSP2, E4F1, ECHDC2, EEF1B2, EEF1D, EEF1G, EEF2, EEIG1, EFHD2, EGR1, EHD1, EIF1B, EIF2D, EIF2S3, EIF3D, EIF3F, EIF3H, EIF3K, EIF3L, EIF4A2, EIF4A3, EIF4B, EMD, EMILIN2, EML4, ENO2, EPB41L3, EPHB6, EPHX2, ERAP2, ERCC5, ERGIC3, ESYT1, ETS1, ETS2, EVI5, EVL, EXO5, EZR, F13A1, FAM53C, FASN, FBL, FBP1, FCAR, FCER1A, FCER1G, FCGBP, FCGRT, FCMR, FCN1, FHIT, FKBP11, FKBP14, FKBP5, FLT3LG, FNBP1, FOLR3, FOSB, FOXJ2, FOXO1, FPR1, FSCN1, FTH1, G0S2, GABARAPL1, GADD45A, GADD45B, GADD45G, GALNT3, GARRE1, GDI1, GIMAP4, GIMAP5, GLA, GNA15, GNL1, GNL3L, GNLY, GOLGA3, GOLGA8A, GPR132, GPR183, GPX1, GSPT1, GSTM2, GSTP1, GZMA, GZMB, GZMH, GZMK, H1-10, H1-2, H2AC18, H2BC11, H3-3B, H4C3, HABP4, HARS1, HAUS2, HBEGF, HDAC1, HDGF, HECA, HERC1, HERPUD1, HGS, HIGD2A, HINT1, HLA-DMA, HLA-DMB, HLA-DQA1, HLA-DQB1, HLA-DRB1, HLA-DRB4, HLA-E, HMOX1, HNRNPDL, HNRNPU, HSD17B7, HSP90AB1, HSP90B1, HSPA1A, HSPA1L, HSPA5, HSPA6, HSPA8, HSPB1, HSPH1, ICAM3, ICOS, ID2, ID3, IER2, IER3, IER5, IFI30, IFNG, IFNGR1, IFNGR2, IGF2R, IKZF1, IL10, IL10RA, IL13RA1, IL18, IL18RAP, IL1A, IL1B, IL1RN, IL23A, IL2RB, IL2RG, IL32, IL6, IL7R, IMPDH2, INPP4B, IPCEF1, IRAK3, IRF1, IRF8, IRS2, IST1, ITGA5, ITGAE, ITGAL, ITGB7, ITK, ITPKB, ITPR3, JADE2, JARID2, JUN, JUNB, KAT6A, KAT8, KCNH6, KDM5D, KLF6, KLF9, KLHDC2, KLHL22, KLHL24, KLHL3, KLRB1, KLRG1, KPNA4, LAPTM5, LDHB, LDLR, LDLRAP1, LEF1, LEP, LEPROTL1, LGALS1, LGALS2, LGALS3, LILRB3, LIME1, LITAF, LMNA, LONP1, LPAR6, LPIN1, LPXN, LRCH4, LRFN3, LRIG1, LRRFIP1, LRRN3, LSM14A, LTA4H, LTB, LY86, LYN, LYZ, MAFB, MAGT1, MAL, MAN1C1, MAP1LC3B, MAP3K1, MAP3K8, MAP4K1, MARCKSL1, MAST3, MAT2A, MBD4, MBP, MBTD1, MEF2D, MFGE8, MFNG, MFSD11, MGAT1, MICAL1, MIF, MINDY1, MS4A6A, MSN, MYC, MYG1, MYLIP, MYO9B, MYOM2, N4BP2L2, NAGK, NAT10, NCK2, NCOA4, NDRG1, NDUFAF7, NELL2, NFKB1, NFKBIA, NHERF1, NIBAN1, NINJ1, NKG7, NLRP3, NME4, NOP56, NOSIP, NOTCH1, NPC2, NPEPL1, NR4A2, NRGN, NSG1, NUBPL, NUP214, NXF1, NXT1, ODC1, OGA, OGFR, OLR1, OSER1, OSM, OVGP1, PABPC1, PABPC4, PABPN1, PAF1, PAM16, PASK, PAX7, PCBP2, PCMT1, PCNX1, PCSK5, PCSK7, PCYOX1, PDCD4, PDK4, PDSS2, PEBP1, PFKFB3, PGGHG, PHACTR1, PHIP, PHLDA1, PIEZO1, PIK3IP1, PIM1, PIM2, PJA2, PLA2G2D, PLAUR, PLBD1, PLEK, PLEKHA1, PLEKHF1, PLEKHG3, PLEKHM2, PLIN2, PNMA3, POGLUT1, PPM1F, PPP1R15A, PPP1R16B, PRF1, PRKCA, PRKCH, PRMT2IP, PRPF19, PRPF8, PTGER4, PTGS2, PTMA, PTOV1, PTPRCAP, RAB20, RAB31, RAB32, RAB5B, RAB8B, RAD23A, RADX, RANGAP1, RASA3, RASGRP1, RASGRP2, RASSF7, RB1CC1, RBM14, RBM25, RBM38, REEP5, RGCC, RGS1, RGS2, RHOQ, RIPK2, RIPOR1, RIPOR2, RNASE6, RNF113A, RNF130, RPA2, RPL10A, RPL13A, RPL14, RPL15, RPL17, RPL21, RPL22, RPL23, RPL26, RPL31, RPL4, RPL5, RPL7, RPL7A, RPL9, RPS10, RPS13, RPS14, RPS15A, RPS17, RPS18, RPS19, RPS20, RPS23, RPS26, RPS27A, RPS28, RPS3, RPS3A, RPS4X, RPS4Y1, RPS5, RPS9, RSL1D1, RSL24D1, RUNX3, RXRA, S100A11, S100A12, S100A6, S1PR5, SACM1L, SDAD1, SEMA3E, SEMA4D, SERPINB2, SERPINE2, SERTAD2, SESN1, SF3A3, SGK1, SGSH, SGSM2, SH3BGRL3, SH3YL1, SIRPA, SKAP1, SLC11A2, SLC15A3, SLC2A3, SLC35E1, SLC38A2, SLC4A5, SLC7A5, SLC7A7, SMAD3, SNAPC1, SNRK, SOCS1, SOD2, SORL1, SPAG7, SPI1, SPOCK2, SPSB3, SPTAN1, SQSTM1, SRRM2, SRSF1, SRSF11, SRSF5, SRSF6, SRSF7, SSBP2, SSTR2, STAT4, STAT5B, STK4, STX11, SUN2, SUPT5H, TAF4, TBC1D15, TBL1X, TCF25, TDP1, TDRD1, TENT5C, TEX30, TGFBI, TGFBR2, TGFBR3, THBS1, THEM6, TIMP1, TIPARP, TKT, TMA7, TMBIM1, TMC6, TMEM131L, TMEM204, TMEM267, TNF, TNFAIP2, TNFAIP3, TNFRSF1A, TNFSF15, TOB1, TOM1, TPM2, TRA2B, TRABD, TRAF3IP3, TREM1, TRIB1, TUBA4A, TUBB4B, TUG1, TXNIP, TYROBP, UBL3, UCP2, UIMC1, USP36, USP49, USPL1, UXT, VCAN, VEZF1, VGLL4, VIPR1, VPS51, WDR6, WDR74, XAB2, XBP1, XPO6, XRCC2, YBX3, YPEL5, YRDC, ZC3H12A, ZDHHC7, ZFAND5, ZFP36, ZFP36L1, ZFP36L2, ZHX2, ZMAT3, ZNF14, ZNF223, ZNF394, ZNF395, ZNF428, ZNF430, ZNF467, ZNF652, ZNF682, ZNF91, ZRSR2, ZSCAN18, ZYX
Column: 12920_2018_443_MOESM3_ESM.xlsx-LH_table2-Unnamed_1

Genes (89): ACTB, ACTG1, AGRN, ALYREF, ARPC1B, ATP2A1, BRI3, CACNA1A, CCL3L1, CCL5, CD1D, CD52, CD83, CDKN1A, COL5A3, CSF3R, CTSD, CYBA, CYBB, DDX51, EEF1G, FAM187B, FES, FOS, FPR1, FTL, GABARAPL1, GLIS2, GNLY, GRN, H6PD, HAMP, HERPUD1, HES2, HLA-DRA, IRAK3, IRF8, ITGAM, JAK1, JUNB, KIF20A, LHFPL6, LPAR2, LY6E, LYZ, MAFB, MDM2, MS4A6A, NKG7, NR4A2, PGAM1, POLR2J3, PPP4R3A, PRKAR1B, PROK2, RAB31, RANBP2, RAP1GAP2, RBM38, RHBDD2, RNASE2, RPLP0, RPS2, RPS23, RPS26, RPS4Y1, S100A4, SERPINA1, SERPINB2, SH3BGRL3, SIVA1, SLC9A4, SRGN, THBS1, TNFAIP2, TNFRSF25, TRIR, TUBA1A, TUBA1C, TXNIP, TYROBP, UHRF1, VAX2, VWF, WARS1, ZFP36L2, ZNF207, ZNF394, ZNF503
Column: 12920_2018_443_MOESM3_ESM.xlsx-LA_table1-Unnamed_1

Genes (96): AHCYL1, ALPP, ARL2, ARLN, BCAS1, CAPZA1, CASP1, CATSPER2, CCL5, CD7, CEBPD, CENATAC, COX17, CREB1, DEXI, DYNLL1, EGR1, ENPP3, EZR, FGL2, FGR, FKBP14, FPR1, GALK1, GATM, GCSAM, GIMAP4, GRK1, GZMA, H2AC20, H4C3, HAUS2, HK3, HLA-DQB1, HLA-DRB4, HSD17B6, HSPA1B, IFT52, IL33R, IL7R, IMPA2, ITPR3, KLF4, KLRG1, LRRFIP1, MAFB, MAGT1, MAP4K1, MAT2A, MBD4, MCEMP1, MGST3, MS4A6E, MS4A7, MT1A, MYOM2, NT5C, NUBPL, NUP214, OR5AR1, PABPC1L2A, PCDHGA8, PCDHGC5, PDE4D, PHLDA1, PLCB2, PRDX4, RAET1E, RBM14, RGS2, RPL14, SGK1, SH2D3C, SIK1, SLC16A3, SLC2A3, SPACA5, SPINK4, SRGN, TBC1D32, THBS1, TINF2, TK2, TMEM14C, TMEM256, TNFSF13B, TPM2, TRIB1, TSPAN5, TST, VCAM1, VDAC3, XRCC2, ZCCHC7, ZNF223, ZNF69
Column: 12920_2018_443_MOESM3_ESM.xlsx-LA_table2-Unnamed_1

Genes (263): ABCA3, ABCA5, ABCB1, ADAM23, ADGRA3, ADRA1B, AKTIP, ANXA1, ARHGAP15, ARL2BP, ARL6IP5, ARPC5, ATP5F1A, ATP6V0E2, AUTS2, BNIP3, BTBD18, C14orf132, C5AR1, CA2, CAB39, CAVIN2, CBR3, CBX7, CCDC88A, CCNI, CCR7, CD1C, CD2, CD27, CD300A, CD46, CD48, CD7, CD96, CDC16, CERK, CFH, CHD9, CHPT1, CMPK1, CNTNAP1, COG2, COL6A2, CPVL, CRIP2, CSGALNACT1, CTDSP2, CTSW, CXCL8, DCHS1, DCUN1D4, DENND2D, DHRS7, DNAJC24, DOC2A, DPEP2, DPYSL4, DSC1, EEF2, EIF1AY, EIF2S3, EIF3D, EIF3F, EIF3L, EIF3M, EIF4B, ENO2, EPHA1, EPHX2, EPRS1, ERAP2, ESYT1, EVL, F13A1, FBL, FBLN5, FCER1A, FCMR, FGF9, FHL1, FKBP5, FLOT2, FNBP1, FOLR3, FOS, FOXO1, FUBP3, GIMAP4, GIMAP5, GLS, GLS2, GNG11, GPD1L, GRAP, GRTP1, GZMK, HDAC1, HLA-DRB1, HLA-DRB4, HMGN4, HNRNPA0, HNRNPDL, HOXB2, HSPA1L, HSPA8, IER3, IGF2R, IKZF1, IL18, IL1B, IL6R, IL7R, IMP3, IMPA2, IMPDH2, KBTBD11, KCTD12, KDM5D, KLHL22, KLRB1, KRT1, KRT5, LDHB, LDLRAP1, LEPROTL1, LFNG, LGALS2, LOXL1, LPXN, LRRN3, LTA4H, LY6G6D, MAN1C1, MAP4K2, MATK, MATN3, METTL3, MIA, MMRN1, MNDA, MRPS31, MYC, MYO1D, MYOM1, N4BP2L2, NALF1, NAP1L3, NCOA4, NECTIN3, NEFL, NELL2, NIF3L1, NIPAL3, NOSIP, NR3C2, NRGN, OGA, PADI4, PASK, PCMT1, PCNX1, PCYOX1, PDCD6, PDGFC, PF4, PF4V1, PIK3IP1, PLEKHA1, PMPCB, POGLUT1, PPBP, PRKAA1, PRKCA, PRKD3, PRPSAP1, PTGDS, PTGER4, PTGS2, RAB22A, RAB7A, RABEPK, RADX, RALA, RBL2, RBM14, RECK, REEP5, RFXAP, RGCC, RNASE6, RNASEL, RPA1, RPA2, RPL22, RPL4, RPL7, RPS14, RPS23, RPS28, RPS4Y1, RPS5, RSBN1, S100A12, SACM1L, SCG3, SEMA3E, SESN1, SH3GL2, SH3YL1, SLC16A10, SLC22A17, SLC22A3, SLC35A1, SLC35A5, SMIM14, SMN1, SNRPN, SOAT2, SORCS3, SORL1, SPINK2, SPRY2, SRSF1, SSBP2, ST13, ST6GAL1, STK26, TAF15, TAF7, TCIM, TDRD1, TGFBI, TGFBR2, THEM6, TMEM267, TMEM63A, TPH1, TRAF3IP3, TRHR, TRMT13, TRPC1, TUBB1, TXNIP, UBL3, VCAN, VEZF1, VIPR1, VPS51, XPNPEP3, ZBED5, ZBED8, ZCCHC14, ZDHHC11, ZNF165, ZNF302, ZNF324, ZNF573, ZNF671, ZNF721, ZNF804A, ZNF91, ZSCAN18
Column: 12920_2018_443_MOESM3_ESM.xlsx-HC_table1-Unnamed_1

Genes (464): ABCA1, ACOT7, ADA, ADAP1, ADGRG1, ADGRL2, ADM, AIF1, AIM2, AKR1C3, ALDH2, AOAH, APOBEC3A, APOBEC3B, APOL1, AQP8, ARHGDIA, ARPC3, ASCL2, ASF1B, ASPM, ATAD2, ATG2A, ATOX1, AURKA, AURKB, B3GAT1, B4GALT5, BANK1, BCL3, BHLHE40, BIK, BIRC5, BLNK, BLVRA, BMAL2, BPI, BRCA1, BST2, BTG3, BTK, BUB1B, C1QA, C1QB, CALR, CCDC59, CCL5, CCNA2, CCNB1, CCNB2, CCNE1, CCNF, CCNO, CCR1, CCR5, CD14, CD160, CD1D, CD38, CD83, CD86, CD8A, CDA, CDC20, CDC25A, CDC45, CDC6, CDCA3, CDCA8, CDH12, CDK1, CDK5, CDKN1A, CDKN3, CDT1, CEACAM8, CEBPA, CEBPB, CENPA, CENPE, CENPM, CENPN, CEP55, CFD, CHEK1, CKS1B, CKS2, CLDND1, CMC2, CORO1B, COX5A, COX5B, COX8A, CPVL, CST3, CST7, CSTA, CX3CR1, CXCL10, CXCL13, CYBA, CYRIA, DCSTAMP, DDIT3, DDIT4, DDX21, DDX24, DDX60, DEPDC1, DGKB, DHX58, DIRAS2, DLGAP5, DRAP1, DTL, DUSP2, DUSP5, DYSF, E2F1, E2F2, E2F8, EFHD2, EGLN3, EGR2, EIF1AY, EIF2AK2, ELANE, ENC1, ENTPD1, EPB41L3, EPN1, ERC2, ERCC6L, ESPL1, ETV7, EXO1, FABP5, FAM124B, FAM13A, FANCI, FAR2, FCER1G, FCGR1A, FCN1, FEN1, FGR, FHL2, FOSB, FOXD1, FOXL2, FOXM1, G0S2, GAB2, GABARAPL1, GALR1, GALR2, GBP1, GBP2, GCNT3, GINS2, GJA1, GK2, GLDC, GMNN, GMPR, GNA15, GNLY, GPR15, GRB14, GRIK4, GRINA, GRK1, GRPEL1, GZMA, GZMB, GZMH, H1-0, H1-2, H2AC17, H2AC18, H2AC6, H2BC11, H2BC12, H2BC12L, H2BC5, HBEGF, HCK, HDGFL3, HERC5, HERC6, HJURP, HLA-DMA, HLA-DPA1, HLA-DPB1, HLA-DQA1, HLA-DRA, HLA-DRB4, HMMR, HMOX1, HSPA6, ID2, IDH2, IFI16, IFI27, IFI35, IFI44, IFI44L, IFI6, IFIH1, IFIT1, IFIT2, IFIT3, IFITM1, IFITM2, IFITM3, IFNA21, IFNG, IL12RB2, IL18RAP, IL26, IRAK3, IRF1, IRF7, IRF9, IRX4, ISG15, ITGAM, JCHAIN, JUN, KDM5D, KIF11, KIF14, KIF15, KIF18A, KIF18B, KIF20A, KIF23, KIF24, KIF4A, KIFC1, KLF8, KLRC3, KYNU, LAG3, LAIR2, LAMP3, LAP3, LDLR, LGALS1, LGALS3BP, LGALS9, LILRA3, LILRB2, LMNB1, LMO2, LRRC32, LY6E, LY86, LY96, LYN, LYZ, MAFB, MAIP1, MAP3K8, MARCKS, MCM10, MCM2, MCOLN1, MELK, MGAT4C, MGST2, MKI67, MLXIPL, MMP1, MNDA, MPO, MT1E, MT1F, MT1H, MT1HL1, MT1X, MT2A, MTHFD2, MX1, MX2, MXD1, MYBL2, MYL6B, MYO1E, MYO1F, MYOM2, MZB1, NACC2, NCAPG, NCAPH, NCF4, NDC80, NDUFA1, NEIL3, NEK2, NEUROG3, NINJ1, NKG7, NMU, NOD2, NOP10, NPDC1, NPPB, NRIP3, NUDT1, NUSAP1, NXT1, OAS1, OAS2, OAS3, OASL, OIP5, OLFM4, OLR1, ORC1, OSER1, OSM, OTOF, P2RX3, PAQR4, PARP12, PBK, PCLAF, PDLIM1, PELI1, PEX6, PFKFB3, PGAP1, PIMREG, PIR, PLA2G4C, PLA2G7, PLAC8, PLEK, PLEKHS1, PLIN2, PLS3, PLSCR1, PMAIP1, PMCH, POLE2, POMP, POU2AF1, PPFIBP2, PPP1R26, PRC1, PRF1, PRR16, PRSS23, PRTN3, PSMB10, PSMB3, PSME2, PSPH, PTS, PTTG1, PYCARD, RAB31, RAB38, RAD51, RAD51AP1, RAG2, RBBP8, REC8, RGS1, RHOG, RIPK2, RNASE2, RNF10, ROR2, RPS26, RRM2, RSAD2, RTP4, RYR1, S100A11, S100A4, S100A8, S100A9, S100P, SAMD4A, SAT1, SBNO2, SCO2, SEC61G, SECTM1, SERF2, SERPINA1, SERPING1, SETBP1, SF3A2, SGK1, SHCBP1, SIK1, SKA1, SLC15A3, SLC27A2, SLC2A3, SLC31A2, SLC7A5, SLC7A7, SLCO1B3, SLIRP, SMAD1, SMCO4, SOD2, SPATS2L, SPC25, SPI1, SRGN, STAT1, STAT2, STIL, STX11, SYNCRIP, SYT11, TAP1, TARP, TBXAS1, TENT5A, TENT5C, TFRC, TIMP1, TIPARP, TK1, TMEM156, TMEM51, TNFAIP2, TNFRSF1B, TNIP3, TOP2A, TPX2, TRIB1, TRIM22, TRIP13, TRIP6, TTK, TUBA1C, TUBB4B, TWIST1, TXN, TYMP, TYMS, TYROBP, UBE2C, UBE2L6, UBE2S, USP18, USP9Y, VAMP5, VANGL1, WARS1, XAF1, YBX3, ZBED2, ZBTB32, ZC3H12A, ZEB2, ZWINT
Column: 12920_2018_443_MOESM3_ESM.xlsx-HC_table2-Unnamed_1

Paper: PMC6325803
